Paper: PMC4943012
Source: Rummagene, which extracts columns of genes from supplementary tables. Genes are given as human symbols even where the study used another organism, and not in the table's order.

Column: 40781_2016_Article_106.nxml--Farm_I_D
Caption: The study was conducted in **1**  Herd size, farming system (Free stall: FS; Cubicle with earthen paddocks: CEP), average daily milk yield per cow, dry matter intake (DMI), contaminated feeds in the ration, inclusion rate of clinoptilolite (% dry matter; % DM) and grouping according to the particle size of clinoptilolite (SC: <0.15 mm, LC: <0.8 mm) in the 15 farms (F1 to F15) included in the studyF1F2F5F6F8F9F10F11F13F3F4F7F12F14F15
Genes (10): ATP5PF, F10, F11, F12, F2, F3, F5, F7, F8, F9
